Gene lists read by software from the paper's tables and supplementary files (Rummagene). Names were converted to human gene symbols, whatever the organism studied; row order is not kept.

Genes (15): ACTA2, CASQ2, CSRP1, DEPP1, DSTN, HSPB8, LBH, MCAM, MYH11, NET1, OR51E1, PLN, RCAN2, RERGL, TPM2
Column: 41467_2025_56969_MOESM1_ESM.pdf-27-Unnamed_0

Genes (15): ABCC9, ANO1, CCDC102B, CD36, KCNJ8, LPL, MYO1B, PDGFRB, PHLDA1, PLXDC1, RGS5, STEAP4, TGFBI, THY1, TPPP3
Column: 41467_2025_56969_MOESM1_ESM.pdf-28-Unnamed_0

Genes (15): C7, CCL19, CFH, COL1A1, COL1A2, COL3A1, DCN, FBLN1, LTBP2, LUM, MMP2, SFRP2, SFRP4, THBS2, VCAN
Column: 41467_2025_56969_MOESM1_ESM.pdf-29-Unnamed_0

Genes (15): ACKR1, CD34, CD74, CLEC14A, HLA-DRB1, HYAL2, PECAM1, PLVAP, PRCP, RAMP2, RNASE1, SELE, SLCO2A1, TSPAN7, VWF
Column: 41467_2025_56969_MOESM1_ESM.pdf-30-Unnamed_0

Genes (15): ANTXR1, CCL5, FTH1, FTL, ITGBL1, LGALS1, LYZ, RGS1, RPLP1, S100A10, S100A4, S100A6, SH3BGRL3, TMSB4X, UCHL1
Column: 41467_2025_56969_MOESM1_ESM.pdf-31-Unnamed_0

Genes (10): ACTA2, CALD1, COL1A1, COL3A1, COL4A1, MYH11, TAGLN, TGFB1, TGFB2, TGFB3
Column: 41467_2025_56969_MOESM1_ESM.pdf-35-TaqMan_Gene_Expression

Paper: PMC11821807
